Paper: PMC9822106 (part 68 of 178)
Source: Rummagene, which extracts columns of genes from supplementary tables. Genes are given as human symbols even where the study used another organism, and not in the table's order.

Column: pcbi.1010761.s009.xlsx-Epi_GEMs-V912
Genes (46): ZNF292, BCKDHA, SDR16C5, TPP2, KDM6B, USF1, DDHD1, STK24, MYH11, MTSS1, RNF216, SPRTN, MTF1, SETD5, GGA3, MAN1C1, OXSR1, PIK3CD, OTUD5, C21orf91, TNFAIP2, SNAI1, SLC25A24, STX17, MIGA1, USP47, PARP4, LRIF1, NAGA, C2CD5, LRRC58, NCDN, TRIM25, ITFG1, PTCD3, MIDEAS, USP12, CCNL2, ERMAP, MSL2, RRAD, ZNF880, RPAP1, EEIG1, CSKMT, ARAP3

Column: pcbi.1010761.s009.xlsx-Epi_GEMs-V913
Genes (43): GPAT4, ZNF430, LMBRD2, PUS10, CEP128, METTL17, ELK3, UBLCP1, ZNF280D, EHMT1, ZNF559, ZNF248, RAI14, NFKB1, NSUN6, BCL2L11, LACTB, ZSCAN16, AP1AR, KMT2C, XIAP, ECD, OTULINL, PSMA6, IRAK2, ATP6V0A1, OLFM2, ZNF518A, TASOR, CFH, ZC3H8, DDX60L, RABGAP1, OPA1, SP1, STAT5A, NXPH4, BCL6, GSAP, WHRN, FOSL2, B4GALT1, NFKBIB

Column: pcbi.1010761.s009.xlsx-Epi_GEMs-V914
Genes (47): SETD7, GON4L, EIF3C, CTTN, ASB8, BLTP2, FBXO3, HIPK1, TMEM168, GRAMD4, METAP1D, HTRA1, PTN, RPS6KA4, MMP3, RAF1, MDC1, BAHD1, DUSP6, HELB, DOCK10, PTAFR, MED29, H2AC20, PCGF3, PRSS23, RNF141, ALDH3B1, DENND1B, DEFB1, PTCH1, CLMN, ZBTB7B, DYNLL2, SESN2, FKBP11, STS, DYSF, MAML3, PRDX1, NT5C3A, SFRP4, SMIM8, MGRN1, ZCCHC3, SGMS1, TMEM181

Column: pcbi.1010761.s009.xlsx-Epi_GEMs-V915
Genes (45): ENGASE, SMURF2, ARHGEF37, EGR2, LYRM7, TUBE1, RNF214, JMJD6, KMT5B, BCL3, NLRC5, RADX, ZNF766, SFSWAP, AKT2, IST1, TTLL3, KIDINS220, RABL2B, CYB5R1, SMCHD1, ZHX3, RAB3GAP2, TNRC6A, ZNF48, NOTCH3, DSTYK, LRRC37B, MMP25, ST8SIA1, USP11, ZDHHC6, CCDC91, RBM26, HSDL1, COA6, JAK3, SDE2, SCAMP1, COL5A1, MYL1, TCF20, IGSF8, PLTP, CYTL1

Column: pcbi.1010761.s009.xlsx-Epi_GEMs-V916
Genes (44): ZNF680, TINAGL1, FRAT1, COQ7, GATAD1, ZSWIM9, DPT, ACTB, DUOX1, IGSF8, LYST, MED13L, DPYD, MTMR1, DLG1, MID1IP1, BCOR, AFTPH, ZNF668, DCAF16, AVL9, PRKCH, AUTS2, PURB, THAP5, SPON1, FAM13C, UGGT1, ZNF688, ZNF583, SLC25A45, SOSTDC1, NUFIP2, ATF7IP, UFL1, TOB1, MXI1, ANKRD36C, KLHL36, PPTC7, SULF1, SUGP2, RETREG3, ZMYM5

Column: pcbi.1010761.s009.xlsx-Epi_GEMs-V917
Genes (46): CHSY1, ORMDL3, RND1, FBXO3, EPC2, MATN2, FAM169A, UNC13D, MFSD8, KLHL26, ARSD, TOGARAM1, HOXB3, CCDC91, EGLN1, ARID1A, PKN2, PID1, MRPL10, TNNT3, DDX3Y, ACP5, JAG2, APOE, PPP1R3D, ABHD5, VWA1, MBD3, MSC, TPP2, GON4L, RBM33, RPA4, NOL12, HARBI1, STAG3, ANKH, ABLIM1, CNOT6, POLG2, GOLPH3, SLC35A1, ZC3H10, CDYL2, POU3F1, SPOP

Column: pcbi.1010761.s009.xlsx-Epi_GEMs-V918
Genes (48): TREM1, SBF1, PURA, UBR4, CXXC5, RINL, STARD3, WDR6, CERT1, ABLIM1, RASA4, CYB5R1, C2orf76, BLTP1, ZNF397, AP3M2, SPEF2, TRIM25, ZNF468, HIVEP2, VEZF1, CENPC, TRIM8, KLHL36, FHL1, ZBP1, ZNF7, CXCL17, OAS3, MGST2, PGAP1, PANK2, CCDC180, GSE1, SMG5, CCND1, MICU2, ZNF830, FCRLB, SWAP70, FOXN2, ZNF875, ZNF254, LASP1NB, POLK, ARMCX3, PGAP3, DUSP14

Column: pcbi.1010761.s009.xlsx-Epi_GEMs-V919
Genes (42): SH3BGRL2, RAB3GAP2, OLR1, SPMIP4, ACTR3B, BAG5, HMBOX1, RAD17, SOX2, MT1F, XPC, IFIT5, TAOK2, CCDC97, CXXC1, ANGPTL4, TRAPPC8, STAT4, BEX4, FBRSL1, R3HDM1, KIAA0513, CPPED1, VPS11, KIAA2013, YOD1, RNFT1, CMTR1, TMEM107, AKT3, RBBP5, RARRES2, CFAP20, TMEM131, RANBP9, MGA, RAB29, BCL2L11, FBXO11, SLCO2A1, ANKAR, BCL2

Column: pcbi.1010761.s009.xlsx-Epi_GEMs-V920
Genes (47): TMEM106B, SH2D2A, KLHL21, APOD, BLVRB, CHD3, PPP1R10, RAB29, VPS26B, PXYLP1, ARHGEF26, CLSTN1, ASNS, PMEPA1, SMAD1, YOD1, OAF, PHACTR1, VCAN, LY96, SACM1L, UNK, KLK1, MICU2, EPHX2, ABCA5, CCNK, CNOT10, GOLPH3, POGZ, TMEM87B, SUGP2, METRNL, TTC39B, RALGAPB, ZNF100, SUGCT, ZNF274, PTCH2, IL23A, VPS8, CDK10, TRIM8, ARMC8, SERPINB3, KIF20B, TIAM1

Column: pcbi.1010761.s009.xlsx-Epi_GEMs-V921
Genes (41): S100PBP, CAMK2D, HECTD4, INPP5K, KBTBD7, CRKL, FAM199X, TARS3, TCF20, ACADSB, THAP7, ZNF148, SP140L, KCTD2, DHX30, COX7A1, TUT7, TNKS2, CPT1A, ZNF134, C6orf47, PPP1R35, HILPDA, FEM1C, CD40, RBM27, OTUD1, CLN3, RIPK2, AKT3, ZNF136, NCBP3, CLSTN3, CPD, IFITM1, TCAF2, MBOAT7, VCL, ZHX2, RFX3, FICD

Column: pcbi.1010761.s009.xlsx-Epi_GEMs-V922
Genes (45): MED13, CNOT9, C1orf56, LAMC1, TMEM88, UBE4B, PELI1, SLC7A11, STAT6, ARSB, GSN, SC5D, ACSM3, PTPRJ, FOSL2, BANK1, AOAH, LTA4H, PHKG1, MICB, HNRNPLL, ZNF707, RAB2B, STXBP3, CKLF, SNAP47, TASL, STAT2, TMEM131, GATAD1, CRABP2, IL12RB1, FBRS, LMTK2, SKIC3, ING5, SEC24A, EML4, CAPRIN2, PNPLA8, CNOT10, YTHDF1, NOCT, CMPK2, INKA2

Column: pcbi.1010761.s009.xlsx-Epi_GEMs-V923
Genes (43): FCSK, SPAST, PABIR2, SLC30A1, ARID1B, SMIM8, SLC35E1, CREBZF, PTGR3, PLEKHA1, KAT2B, APOBEC3G, CTDP1, STX17, TRIM46, CDK5R1, HYCC2, ATF1, SLC36A4, IL1RN, FAM184B, IGFBP3, PEX26, SPTY2D1, CA13, GJB2, MPV17L, NOL9, CCNK, ZC3H6, DUS2, ZFP14, COP1, PRPF18, CSTF2T, PDPR, BLTP1, RAB5B, PI16, TNFAIP6, CUL5, ZNF839, STARD4

Column: pcbi.1010761.s009.xlsx-Epi_GEMs-V924
Genes (44): PCGF3, PITX1, ZNF354B, STRN4, MLLT6, LGALS9B, GGA2, SLC25A42, ATP2B1, TBL1X, SLC26A2, SCAPER, NVL, TTC16, TACSTD2, PPP1R10, RFTN1, DENND4A, TP53I11, FAM217B, GNS, UBE4B, TSLIG3B, URI1, TMEM60, VCPIP1, PPM1A, CPPED1, KDM3A, ABCD1, FEM1A, POFUT2, RBM22, GK, KDM4C, SAMD4B, GCNT1, ERO1B, ASNSD1, TBC1D25, B3GNT7, EIF4E3, NID1, ULK3

Column: pcbi.1010761.s009.xlsx-Epi_GEMs-V925
Genes (44): CLSTN1, FGFBP1, NOD2, CUL4A, TNFRSF12A, WWTR1, ENGASE, TYK2, XIAP, VWF, MIA3, HEXD, IRF9, ST3GAL1, RANBP6, NUDT16, TGFBR3, KMT2C, PEX26, DNAJC13, SETD1A, CORO1C, NTHL1, FEM1A, VPS13B, STAG1, MRE11, ZBED5, ASPSCR1, MORN3, SPG11, STEAP1, LGALS7, TMEM91, ABRAXAS1, OTULIN, TM7SF2, SLC16A7, PFN2, SFMBT2, APOBEC3F, CCL19, FAM193A, CENPV

Column: pcbi.1010761.s009.xlsx-Epi_GEMs-V926
Genes (45): ZYG11B, SVIL, TOM1, RRAS2, B3GNT2, RANBP9, ZNF561, SENP6, NUP210, SMG5, KIF3A, INAFM2, GNS, OPA1, LTN1, HLX, NCF2, USP9X, ZC3H18, IGFBP6, ZSWIM6, EGLN1, FBXO28, XYLT2, ACOT7, DOK3, ZBED4, NRAS, ITGA1, CARS2, CCDC174, ARID1A, RRM2B, PLPP5, PNPLA8, ADAMTS4, ZFP14, MAST3, ZCCHC8, PRKX, CNOT10, RNF216, ZNF678, CAVIN2, RAB33B

Column: pcbi.1010761.s009.xlsx-Epi_GEMs-V927
Genes (41): MSI2, CEP120, SLC12A6, SEMA6B, SPNS3, ACAT1, AP1AR, CCDC186, LCORL, DIDO1, BACH2, DUS2, SLC2A4RG, SMOX, CLMB, SMAGP, TBK1, EPM2AIP1, UBE3D, INO80D, LAG3, TGFBR1, ZBTB4, UBE2V1, TSPYL4, ID2, HPS1, MAGT1, WDR11, ZNF567, MALT1, ZBTB43, PIK3C2A, EEF1G, PTER, ZBTB44, ARHGEF9, SLC30A1, USP51, RAP2C, MYL11

Column: pcbi.1010761.s009.xlsx-Epi_GEMs-V928
Genes (47): TNIP3, TADA2B, PPP1R14A, BORCS6, HDC, SYT5, DHX58, RNF135, DIP2A, SEC23A, GGA2, UQCC5, USPL1, PPP6R3, SORBS2, PROK2, VRK3, ARB2A, LIMK1, TOR1AIP1, SPTBN1, LDLRAD4, PKIG, SEL1L, KRI1, USP47, CCNYL1, PALMD, NREP, FADS3, TRAF3, RASGRP3, CLNK, ZNF284, TRIP12, DCAF8, MMP12, NPIPB4, HTT, ZNF461, IGSF8, ZNF292, CHMP6, RANBP6, STX17, CREB1, CABIN1

Column: pcbi.1010761.s009.xlsx-Epi_GEMs-V929
Genes (47): SENP3, RASSF3, CSNK1G3, ZNF25, CFAP20, MDM4, C11orf71, IFITM10, CCR7, RBM48, RANBP2, KDM7A, ZNF84, FCHO1, CDCA7, ATXN2, FKBP15, IST1, MYO6, SRD5A3, CDC14A, SNN, CRKL, TOM1, SLC40A1, JCHAIN, MAPDA, CTBS, SLC35E2B, GOLM2, N4BP2, TNRC18, NTHL1, SDE2, UHRF2, ZDHHC20, SPARCL1, USP10, CNOT8, WDR44, IFI44L, RETREG1, ATG2A, ARHGEF37, SPON1, KCTD2, PPP1R14A

Column: pcbi.1010761.s009.xlsx-Epi_GEMs-V930
Genes (49): ZNF692, TMEM87B, TTLL4, SEC31B, BRSK1, PI4KA, PRKAA1, NUDT19, TBC1D20, PANK3, PHACTR4, SLC7A11, LRBA, FBXO3, KRI1, DDIT3, SIMC1, ADNP2, PDLIM5, SPHK1, ARMCX4, PSMA6, FBXL5, FAM91A1, ATXN7L3B, PXDN, PNPLA6, ZNF566, KSR1, INKA2, CASC3, VPREB3, ASAP1, GDF11, CRIP2, ZFP91, SUMO4, AKAP12, SMIM8, KLC1, CDKN3, SCAMP4, EPAS1, EXOSC6, SPOP, OSBPL11, TTC21A, LRRC28, TNKS2

Column: pcbi.1010761.s009.xlsx-Epi_GEMs-V931
Genes (45): DGKA, ZFC3H1, PAQR7, P4HTM, SCRN2, TOR1AIP1, FBXL3, GPD1L, PI4KB, TMEM182, VRK3, ARNT, CMC1, ARID2, NIN, ZNF264, VSIG1, INPP5B, NBR1, ESYT2, EPHX2, CBLL1, LGALS8, URI1, LTBP4, HYAL2, TFPI2, MT1F, SP1, LRRC27, RBM22, CDC20, TMEM116, SGSM2, ARID1A, ASB8, HBA1, TRIM35, CDKAL1, STRN3, BCL9L, AKNA, TEP1, CDS2, RORA

Column: pcbi.1010761.s009.xlsx-Epi_GEMs-V932
Genes (44): RPP21, RECQL, DBT, ACER3, KLHDC7B, PBX3, TAF1C, ABCA4, SH2D1B, TUBB2A, NUP214, RCAN1, NPEPL1, TMEM63A, SPMIP8, C2orf69, CR1, SH2B1, LMNB1, CEACAM1, DEPDC5, MIEF1, PCNX2, SAMD9L, MT1F, EIF5AL1, CEP126, PTPRE, SLC33A1, SHPRH, SH2D3A, PRKCD, SPRTN, MCOLN1, REXO1, LIPA, FAABTP, SC5D, SENP6, TRIM33, TTYH3, LRCH3, CCDC88B, PCLAF

Column: pcbi.1010761.s009.xlsx-Epi_GEMs-V933
Genes (47): EHBP1L1, CWF19L2, COP1, MICA, EPS8L1, POGK, SGSH, LY6D, RBM27, ZNF524, YY1AP1, FRMD4B, RASSF7, HPS3, PLXDC2, MTHFR, HEXIM1, GZMB, USP20, MKNK1, ARL17B, ITPR1, ATOSA, ATXN7, CDKN2C, ZHX2, THUMPD1, CDK6, RELCH, GTPBP1, YTHDF1, ADAM17, RPS6KB1, ZNF292, GCSAM, LFNG, SOAT1, GNA15, ELL2, ENG, AKAP8L, SPRTN, JADE2, KMT2D, TRIM33, FKBP11, PPM1F

Column: pcbi.1010761.s009.xlsx-Epi_GEMs-V934
Genes (43): NAP1L2, PLCE1, ACOT7, KLRB1, AXL, MTERF2, ABHD15, LCORL, NOL10, TPP2, ASNSD1, ADGRG1, TRAFD1, CCDC50, LBH, PRKAB2, TLE1, SUPV3L1, WARS1, MXRA8, SYCE1L, WDR82, WWTR1, BDP1, MMP19, TNNI2, ZBTB10, OSGIN2, MAU2, LAMC1, OCEL1, ZNF585B, ISG20, MEF2D, CNPPD1, ZNF517, VEGFA, IRF7, MMP25, FOXO4, KIF13A, SEMA3C, EID3

Column: pcbi.1010761.s009.xlsx-Epi_GEMs-V935
Genes (46): RCOR1, CCL2, RRP12, WDR11, MARCO, DPT, FKBP15, PIGG, NRP1, LYG2, SMARCD3, MEF2A, SLC25A53, YJU2B, BNC2, SMCHD1, CRLF3, DGKA, GRIPAP1, RCOR3, INPP5K, CAPN10, PRPS1, MAP9, ZNF862, MAPK14, MIGA2, OTUD5, OSGIN2, THBS4, PER1, JOSD1, TMUB2, CNEP1R1, PURB, ZBTB41, KDM5C, NRDE2, GZMB, ZSWIM9, BBIP1, ING3, TRIB2, LTB, ZXDA, SETX

Column: pcbi.1010761.s009.xlsx-Epi_GEMs-V936
Genes (43): NKAPD1, RPS27, PURB, CYTH3, ZBTB44, PCYT2, PILRB, FBXO32, CREBZF, RNF103, RNF130, TMUB2, ST3GAL6, GPR65, KDM5D, CHMP7, MACC1, LARP4B, IL1R1, NUDT16, BLOC1S3, ATP5MGL, STIM2, ADCY4, ZNRF1, KIF20B, CDK11A, ZNF518B, ATF1, ARFGEF1, RMND5A, HOXD8, FLVCR2, ASCL2, PRKRIP1, ZNF280D, TFDP2, SLC6A6, LRP2BP, ZNF333, APOL3, DENND1A, TUBB

Column: pcbi.1010761.s009.xlsx-Epi_GEMs-V937
Genes (41): ABCA2, CD302, BRD3, ZNF784, SYS1, HACD4, AGK, AMMECR1, CXCR6, JOSD1, RND3, MPP7, ZFYVE28, WASHC4, TNF, DMKN, RCAN1, STRN3, TTYH3, HBB, ASXL2, UBXN2A, EPM2AIP1, HELZ, AJM1, CAPN3, PCNX4, MYBL2, SEC24B, RAI14, AGO1, LFNG, NR4A1, VPS13C, AGAP6, KIF13B, TK2, NPRL2, PI4KB, METTL16, DEPDC5

Column: pcbi.1010761.s009.xlsx-Epi_GEMs-V938
Genes (46): TMEM106A, G2E3, GAS6, MEF2C, STIM2, TSLIG3C, RNF168, TMEM120A, TMEM86B, GRAMD4, PPM1N, CD22, PIAS2, TTL, TRRAP, EXOG, PPP1R3B, JADE1, ENTPD4, WASHC4, TBC1D20, NAF1, CHD1L, IFIT5, ABHD14A, UNK, CYB5D2, SVIL, ATP6V0A1, SWT1, TNFRSF21, SLC2A6, BNIP3, SLC2A4RG, NEIL2, SCLT1, RUNX3, H2AC8, COMP, IFRD1, GABARAPL1, ATG13, ZNF212, TMCC3, CALML3, PIK3R3

Column: pcbi.1010761.s009.xlsx-Epi_GEMs-V939
Genes (46): ZNF468, MAP2K4, USP7, INTS4, TMEM60, SERPINB8, CTCF, MKNK1, DERL3, H1-0, CWF19L1, EMILIN2, KAT6A, PLVAP, PURB, CENPB, RC3H2, DEPP1, ZNF845, TMEM120A, AGO4, DPF2, MORC3, CD81, STAM2, GPR155, ELMO2, TMC5, NAA30, DPT, HNRNPUL2, UBR4, CARD11, RRP12, RASA1, COG2, TTLL3, RUNDC1, ZNF451, CHM, CXorf38, DNAJC5, LEF1, SMCHD1, R3HDM2, VPS45

Column: pcbi.1010761.s009.xlsx-Epi_GEMs-V940
Genes (43): ULK1, PRR7, C6orf47, MYO15B, PAQR6, RAB3D, HPS1, XRCC4, FBXL4, KRABD5, CAVIN2, DNMT3A, SMPDL3A, CLN8, KANSL1, RBM12, YJU2B, TOP2A, FANCA, PHF2, PIK3R1, GOLGA8B, THAP1, UBR1, CCDC88B, ZNF91, TRPS1, SLC23A2, FAM111A, GTF3C1, LPAR5, PPP1R12C, CLDN5, ZNF646, H3C10, ZSWIM1, MCPH1, CD177, FCHSD2, ULK4, SLFN11, LTO1, PRPS1

Column: pcbi.1010761.s009.xlsx-Epi_GEMs-V941
Genes (47): FURIN, BHLHE40, JMJD6, LYPLAL1, RAB3GAP1, PPP2R5E, TPM2, THBD, KIZ, CLEC7A, VSTM1, ACAT1, CHKB, USP11, PPM1A, TUBGCP4, ACYP2, SMARCA2, GEMIN7, NEU3, AKR1B10, CD40, ZDHHC17, MDM2, CES2, ZBTB16, RNF146, ARMC8, H2BC11, DENND2D, DENND10, PRKCQ, TAOK2, METTL17, MAP4K5, ZYG11B, FAM221A, ATP1A3, ASPM, RNASEK, CBX7, PRSS23, TTC12, PDPR, WDR59, SGMS1, GALNT1

Column: pcbi.1010761.s009.xlsx-Epi_GEMs-V942
Genes (44): SH3TC1, CBLB, APP, JSRP1, GFOD1, PREPL, CD200, ACAT1, HSH2D, DDI2, ZFC3H1, ATXN7, XPO4, PHF3, RALGAPA1, RBM33, NCOR2, MED13, PLPP1, TAF1C, TMEM181, TRAF1, STC1, C11orf96, INTS4, LSR, TTC39B, IRF5, TRMT1, PRR7, TRAF3, TRPS1, EPB42, CLK2, TIA1, MED29, MROH1, NAIF1, CNTRL, MXD1, ASPSCR1, STEAP1, TMEM71, DES

Column: pcbi.1010761.s009.xlsx-Epi_GEMs-V943
Genes (46): PREPL, NPRL3, DAPL1, JARID2, BRAF, RGP1, ATXN7L3B, ACSF3, TASOR, STAU2, ITFG1, TOX2, CLDND2, AP4B1, C1QTNF3, USP36, CRLF3, FBN1, KANSL3, MAP3K5, NISCH, KLHL24, TLE1, USP9X, SLC20A1, DENND6B, EPHA2, RP9, RAB11FIP2, PCOLCE, LPL, EED, SPRR3, PTPN9, CREBBP, ZBTB21, AIF1, DIS3L2, PPM1D, KLHL27, S100A6, UBXN2B, KBTBD7, WHAMM, GDPD1, RUFY1

Column: pcbi.1010761.s009.xlsx-Epi_GEMs-V944
Genes (44): SYMPK, PPP4R3B, SSBP3, HSF4, LRIF1, CXCR5, OSBPL11, C1QTNF3, STK11, SMNDC1, GABPA, KLHL9, VRK3, MRI1, IKZF3, CD5, RNASEK, ELL, SLC36A4, VPS36, ESF1, GALNT11, SFR1, ATG14, REL, CNFN, EVI5L, TCF7, LYRM7, SACM1L, DCAF5, NIN, TBK1, FCGBP, SLC43A2, KIF13A, FCHSD1, KDM2A, CXXC5, EPC2, MIDEAS, CCDC14, ASTE1, ZMYND11

Column: pcbi.1010761.s009.xlsx-Epi_GEMs-V945
Genes (45): CASC3, ZNF765, CNST, SLAMF7, ABHD10, MEGF9, MARF1, CHST2, RENBP, RLF, CCDC32, JAK2, RPS6KA4, CWF19L1, KLHL36, NUP43, WRN, TBP, DNAJA4, ZNF507, SAMD8, KRIT1, SOCS3, PNP, C2CD4B, AFF1, STEAP4, GOLGA7B, CEP170, PHLDB3, EEIG1, STRN4, SLC25A36, EPG5, QRICH1, RBM34, LYST, PRRT3, KIF3A, RGCC, LHPP, EHMT1, ZNF600, STRBP, ZNF570

Column: pcbi.1010761.s009.xlsx-Epi_GEMs-V946
Genes (45): LRRC58, ZFX, ACOT4, ZNF510, HDDC3, ZNF830, ARRDC3, HIP1, MLLT11, CAPN7, LYRM7, TFE3, HSDL1, PRPF3, SSX2IP, MTMR4, ZKSCAN3, YJEFN3, CRYZL1, RASGEF1B, UBR3, CES2, ZFC3H1, HDAC4, ESYT2, TNNT1, CX3CR1, KRABD2, GPM6B, SMG6, EXOC2, CTSS, ITPK1, COCH, AGAP4, AGL, SPNS3, ZNF564, ORC4, FADS3, LYNX1, NRDE2, KDM3A, RAB13, DUSP22

Column: pcbi.1010761.s009.xlsx-Epi_GEMs-V947
Genes (46): UBXN2B, NOL12, C2orf68, CLIP4, TMEM116, RPS3, RAB27A, NUP210, DHX40, PBXIP1, DGCR2, TNRC6A, CFD, ARNT, NIBAN3, C11orf71, CHD1L, KRT19, PBX3, SLC6A6, SFR1, PSME4, NFATC2IP, TRMT6, ZNF431, RNF138, CDYL2, LAIR1, VCPKMT, ZNF592, ZNF155, DCAF8, BLVRB, SERPINB4, ZNF688, WWC3, DUSP16, HASPIN, FOS, PLAC8, RNF41, TRIM52, MED29, BRD9, CBR4, AGGF1

Column: pcbi.1010761.s009.xlsx-Epi_GEMs-V948
Genes (45): FOXK2, PPP2R2B, SERPING1, AKAP8L, NAIP, ZNF33A, JAK3, CYB561D2, AP1G1, NBPF20, ATXN7L3B, CNOT4, TOR4A, COCH, ARHGEF9, CCDC28A, CTBP1, COL12A1, SEMA3A, NOSTRIN, DCAKD, TCOF1, PTPRS, MMP14, RNF103, FAM228B, ZDHHC7, DNASE1L3, VAV3, CCDC102B, LY6D, AP1S3, ZNF181, TMX3, RIPK2, HBB, BTBD7, EIF5A2, SCPEP1, CLK4, PPM1A, CXCL6, ZNF273, XPC, RREB1

Column: pcbi.1010761.s009.xlsx-Epi_GEMs-V949
Genes (46): LGALS7, GPR27, AGO3, SFR1, RESF1, LCN2, NPTN, PELI1, RNF220, ABCA2, TMEM116, MID1IP1, TIFA, ATP2B1, MYD88, VPS8, KLHL21, ABCB7, ZBED2, SYS1, HPGDS, ZC3H7A, CHD7, COL6A2, CD70, ZBTB21, COL4A2, SHPRH, SECISBP2L, ABHD14A, CBFA2T3, LTA4H, MBD6, ZSCAN5A, AHI1, PANK3, SUGCT, MBTD1, EHBP1L1, ZCCHC2, TIMP3, BACE2, CHORDC1, SCRN2, CPQ, PCOLCE

Column: pcbi.1010761.s009.xlsx-Epi_GEMs-V950
Genes (45): PRKCH, ASF1A, FBXW4, SMAD5, EREG, ZNF785, NFAT5, MMP12, LIPA, KLHDC7B, DGAT2, GNA13, MTMR3, TPD52, COL4A1, PRKCQ, DIS3L2, CEACAM1, EED, CEP128, GLMN, YY1AP1, IRGQ, LMO7, TREM1, SEC16A, UIMC1, SPHK1, GCNT2, IKBKB, CSNK2A2, LYSMD3, STARD3, FHOD1, ZNF510, MBTD1, POU5F2, RP9, CCDC126, PAN3, CRISPLD2, FSTL1, NOL10, IRAK1, TSLIG3C

Column: pcbi.1010761.s009.xlsx-Epi_GEMs-V951
Genes (49): RPS6KC1, PHF7, PIK3R1, AGFG2, MAPK8IP3, COG5, KMT2B, SLC35E1, CCDC57, CTDP1, SLC16A6, CKAP4, SLC25A26, SNTB1, DGKQ, ADHFE1, DHX8, FKBP11, MTG1, TAS2R14, SOS1, KCTD2, NAPB, MAML2, DOCK5, AKT3, IL17RA, SLC26A2, TAF13, AMIGO2, ZNF451, ASPN, RAB24, RALGDS, ZNF91, MCTP2, SLC25A53, RRM2B, DLG1, APOBEC3C, RFX2, CCR1, ZNF385A, OPN3, PRPS1, NCF1, APAF1, OTUD1, TAOK1

Column: pcbi.1010761.s009.xlsx-Epi_GEMs-V952
Genes (45): PI4KB, KIAA0319L, GLYR1, SLC35E2B, ARL4C, CLOCK, PPIL2, BICRAL, TOB1, CYB5D2, ARMCX4, FRAT2, PAQR6, TMEM167B, NCBP3, KIFC2, SLF1, FOXK2, METTL4, ITFG2, WDR76, ARMC8, SIPA1L1, ZNF281, EXTL3, ARHGAP26, GALT, CENATAC, CCR7, NUMA1, METTL17, RIPK2, NPEPL1, ORMDL3, VIRMA, PANK3, GON4L, NPC1, CTSB, MMGT1, ABCA2, FBXW8, HNRNPLL, ZNF227, WARS1

Column: pcbi.1010761.s009.xlsx-Epi_GEMs-V953
Genes (45): SENP3, EFR3A, DHRS1, ST3GAL1, DDX60, SPRR3, WDR48, SNN, HELZ, ADAMTS2, H2BC21, JMJD6, ARHGAP19, RIT1, SLC43A2, ETV7, ZNRF2, PAEP, NOCT, MEX3C, TBC1D10B, ZFP14, CREB3L2, SUPT6H, KLHL26, LRIF1, TCAP, ASPSCR1, RFXAP, RBBP5, GK5, SC5D, NUP58, AGPAT3, KLK1, CGRRF1, CCDC88A, ASF1A, SUGCT, KLHL28, EMILIN2, SAP30, CPPED1, TAS2R4, PCGF3

Column: pcbi.1010761.s009.xlsx-Epi_GEMs-V954
Genes (43): TIPE1, RAF1, TRIM4, SCAI, TASOR2, C5AR1, SACM1L, EEIG1, TRIM25, AKT2, VIRMA, MEPCE, ANGEL2, MAP1LC3A, SPIN2B, GMEB2, DENND3, UBR1, NPIPB4, RPRD1A, STAT5A, LTBP4, FBXO38, OXSR1, ZSWIM8, MFHAS1, SERPINB3, MAP3K8, SETD7, YLPM1, YJU2B, RAPGEF3, SDE2, OSBPL11, FAM111A, ALG6, LGALS8, NACC2, HMGCS1, LCOR, DOCK11, ANKRD44, GSK3B

Column: pcbi.1010761.s009.xlsx-Epi_GEMs-V955
Genes (43): SPARC, POC1B, PRR14, ANKRD44, RFWD3, TVP23C, TBC1D20, CATSPERG, TRIP12, KLHDC7B, SEC23IP, MFAP4, RNF111, CCDC184, FUCA1, DIS3, PRDM1, PLOD2, SF3A1, ICA1, KDM5C, SLC35A3, NUP58, MNT, USP4, UACA, MBTPS1, HGSNAT, ZNF254, FMR1, SGF29, TTBK2, CAVIN2, ERAP1, SF3A2, LYAR, ZDHHC2, RAD9A, OTUD7B, SIPA1L1, VPS54, TMEM182, TRPV2

Column: pcbi.1010761.s009.xlsx-Epi_GEMs-V956
Genes (46): GALK2, C6orf47, TRAF1, EMCN, BRD1, ADA, EGLN3, MBOAT7, FBXO44, HUS1, ZCCHC8, SETD5, PABIR2, ZNF461, NCOA7, GNAQ, APOC1, PLEKHA2, AP2B1, NKG7, SUPT20H, LPCAT2, SLC31A2, GPM6B, YOD1, EDEM3, PELI2, CBR4, C12orf75, MON2, SUPT3H, ATG14, AGO2, C12orf60, CDH5, KCTD2, OAF, ASAP1, GIPR, PM20D2, ZSCAN18, LRRC58, MED13L, SETD7, DENND10, DNAJC13

Column: pcbi.1010761.s009.xlsx-Epi_GEMs-V957
Genes (44): FKRP, CNOT11, ATOSB, ATXN1, RAP1GAP2, RFX2, PPP3CB, TBC1D25, FAAP100, ZNF682, ZNFX1, C1QB, IL11, VPS13D, SH3YL1, FBRSL1, VPS8, GPR146, NCKAP5L, ZNF569, AP4S1, FAM174B, MAL2, RASSF3, SLC25A40, BMP2K, MR1, THUMPD1, IGIP, MFSD11, DOT1L, CENPC, STK24, ASCL2, BRAF, MAP3K1, ZCWPW1, ZNF217, KLC1, RRAGD, ZGLP1, USP24, RABEP2, FSTL1

Column: pcbi.1010761.s009.xlsx-Epi_GEMs-V958
Genes (45): ANKHD1, STAC3, KCNMB3, SAMD4B, RAB31, RASSF4, TYW1B, ABHD17A, MMS22L, CCNB1, TRAFD1, SFRP4, DENND2C, PHLDB3, TLR6, BCL2L1, LRRC8D, NKAPD1, LARP4B, KAT6A, SPOPL, SAMD8, TC2N, ZSCAN26, TRIP12, EMP2, RRAS2, RBM33, NOL12, ARL4A, IRGQ, IRF9, PTAR1, SOS1, SERAC1, TANGO2, TGFBR1, ZFP62, PDLIM5, CD38, TTC33, TCN2, ZNF680, SYMPK, MGRN1

Column: pcbi.1010761.s009.xlsx-Epi_GEMs-V959
Genes (44): TMEM86B, ACTA2, IL13RA1, IFI30, ZCCHC24, FURIN, CLMN, USE1, KLHL21, NPRL3, FAM76A, SLAIN1, CDKN1A, SLC25A26, BORCS6, H2AC8, FXYD1, RNF38, RNF135, YBEY, ZNF217, HNRNPLL, LRRC58, CPEB4, CHM, NCOA4, MIB1, ARIH1, GADD45A, SLC33A1, AGMAT, COX18, WASHC4, CCNT1, THAP6, MAPK14, INPP5K, SBNO1, TMTC2, DGCR2, ACCS, GOLGA8B, ZNF224, STIM2

Column: pcbi.1010761.s009.xlsx-Epi_GEMs-V960
Genes (46): DDX10, HCFC1, CTDSPL2, SAXO6, MMP25, DCAF5, WDR48, SF3B3, ZFAT, FANCB, RELT, TM7SF2, ANKRD36, ZBTB20, WDR27, BORCS5, COQ7, DIP2A, TENT5C, ABCC1, BST1, SAP30, RAB5B, TMEM65, DIPK2A, MEI1, TAF3, FEM1C, PPP1R12B, IGF1, FAM167B, CHORDC1, RNF19B, ID4, SNAPC1, PXN, FBXO42, LAMC2, AGFG1, TDP1, ZNF251, JDP2, EEIG2, YJEFN3, CAMK1D, CCDC191

Column: pcbi.1010761.s009.xlsx-Epi_GEMs-V961
Genes (47): ZMAT3, TCP11L2, MSL1, RCAN1, PRDM15, GOLGA4, ZNF652, SEC31B, AP2B1, MAPK8IP3, HOMER1, MORC3, ZNF780A, METTL16, CCN1, SLFN13, GJA4, COXFA4L2, CLDN15, CCNK, MGRN1, SLC25A53, ZNF500, SLC27A2, NAA40, STK38, BTG1, GALNT10, ZDHHC1, ZNF75A, C3orf38, IST1, SETD2, TSC1, CMTR2, CBLL1, CD40, BLOC1S6, GATAD1, FN1, HTT, NIBAN1, NKG7, SMAD3, WDFY1, ABHD18, GNG11

Column: pcbi.1010761.s009.xlsx-Epi_GEMs-V962
Genes (46): ZNF776, PRRT3, IDNK, TRIOBP, MMS22L, CDKN2AIP, MRPL1, PRR5, MICAL3, FCF1, CCDC28A, KDM6B, BRD10, FBXO21, DHX34, MYO15B, ATM, BCAS4, SUPV3L1, ZNF362, SACM1L, PASK, AKTIP, SPATA2L, FGD2, BMAL1, NIPBL, GMEB2, KDM3A, ING1, ANGPT2, TRANK1, RFX1, TOPORS, MEI1, HARBI1, HIVEP2, FAM110A, TIMP2, OSGIN2, TTC33, CDK10, SBF2, TFF3, DUSP5, THUMPD1

Column: pcbi.1010761.s009.xlsx-Epi_GEMs-V963
Genes (45): CAMTA2, AKAP8L, DGKQ, ZMYM6, PDK1, ZNF525, KAT6B, ETFDH, JAK2, LIMK1, ADAM15, TLR4, TAB2, HPS4, ATF7IP2, DUSP4, CERT1, NNT, H2AC8, NISCH, GADD45G, CXXC1, DTX3L, RASSF7, MOAP1, POLK, RNF144B, EMILIN1, CLIP4, LGR6, ZNF430, HGS, MT1M, RABGAP1, SPIDR, ASXL2, MPP1, KRIT1, SIGLEC7, SH3YL1, FBXO28, PAQR3, RSAD2, TTC16, PRRT3

Column: pcbi.1010761.s009.xlsx-Epi_GEMs-V964
Genes (45): MAP2K7, APBB3, EBF1, SRGAP3, GSE1, KANSL1, ZNF641, NPEPPS, SMYD4, GGA3, FOXK1, CCDC71L, IQSEC1, UPF3B, ZFYVE16, TRIM41, FXYD2, SIRAL2, GTF2H2, C6orf47, BLTP1, MAP4K5, PLAGL2, THAP12, ZEB1, RARA, UGGT1, AP1G1, ZNF778, ABHD10, CENATAC, SNX27, GPATCH2L, TSHZ1, MYL1, FLVCR2, TTF1, KCNK12, KLF9, GNG7, RALGPS2, JAZF1, CCL3L3, DRC12, PLPPR2

Column: pcbi.1010761.s009.xlsx-Epi_GEMs-V965
Genes (44): CPSF7, HPGDS, IRAK4, IL1R1, ZMYM5, OAF, TYW5, PRIMPOL, MCM7, ZNF875, C12orf76, ETV2, SFXN3, MTMR1, NFATC2IP, UBLCP1, NEDD9, IFT38, YBEY, NCBP3, ZMYND11, MXI1, GPD1L, DUSP4, SLC22A15, COL7A1, RETN, FOSB, ADPRH, HVCN1, KMT5C, ZNF394, TMEM33, H6PD, NKRF, PDE7A, RC3H2, ZNF350, SESN2, PRRC2B, SSH1, TNPO3, APC, CACUL1

Column: pcbi.1010761.s009.xlsx-Epi_GEMs-V966
Genes (44): CCDC82, CHERP, TNK2, ARHGAP27, PPP3CB, H2BC21, COQ7, OLFML2A, CBLB, GCH1, RFWD3, MAP4K2, SLC6A6, LIMD1, SHLD2, FAM91A1, RAD9A, C2CD2L, VPS45, SERPINI1, CCL17, MSL1, ALPL, WDR83, TNFRSF10D, NPW, GRK3, LAYN, MALT1, VMAC, HDC, TRAF3, PCIF1, HAUS2, IFT38, SCAMP4, NUP210, NFATC2IP, CASP2, ZHX3, BAG5, CTSZ, STX11, ARRDC4

Column: pcbi.1010761.s009.xlsx-Epi_GEMs-V967
Genes (44): SLC7A6OS, SLC25A24, ZC3H6, CSNK1G3, STIM1, EAF2, COQ10A, WDR37, OPA1, PLAC9, SERPINB3, PCED1B, SLC4A8, NLRX1, WDR73, ZNF451, WWTR1, CIITA, SEMA3C, MACC1, PBX4, CCL4, KLK10, WRN, ZNF566, WDR6, SYNE1, TCF7L2, MOB1B, KPNA6, GPANK1, IRF2BP2, DGKQ, ZFP62, RNF168, TRAF1, CEP126, GPM6B, LRRC28, TNFSF12, HSPBAP1, KMT5B, MARF1, MX2

Column: pcbi.1010761.s009.xlsx-Epi_GEMs-V968
Genes (49): SEPSECS, DFFB, PSME4, GPR132, RHOT1, YBEY, TAOK2, EEF1G, MINDY2, ZDHHC6, ARHGAP1, TTC21B, PLPP5, PCSK1N, SGMS2, H1-0, RNF43, ACOT7, PARP4, H2BC11, TOB1, ZNF568, KLRB1, ATP8B2, IFIT2, KDM7A, C19orf38, GCC1, USP24, ITPRID2, RSKR, SLF1, ZC3H8, CLK4, EED, POLL, PLA2G6, DNAJA4, PRKRIP1, RLF, KLHL21, SPRY1, C6orf47, XPA, ASRGL1, CFL2, AKTIP, RSAD1, POLR3A

Column: pcbi.1010761.s009.xlsx-Epi_GEMs-V969
Genes (43): TP53INP2, RANBP9, ITPR2, RTN1, PACS1, MMP7, MMD, SGPP1, TMEM245, DCP2, SYNJ2BP, NFAT5, JOSD1, MARCKSL1, PLEKHG3, MAP3K14, TPRN, RABL2B, NQO1, TMPRSS11A, CTBS, RDH13, KIAA0930, MINDY1, SRGAP2C, LAMB1, ACYP2, ZNF74, NCBP3, FCHO1, ZNF626, BLOC1S6, PLEKHF2, SENP3, WIPF3, CCN2, C9orf72, RREB1, KDM2A, LCORL, CXCL11, MACIR, ENDOV

Column: pcbi.1010761.s009.xlsx-Epi_GEMs-V970
Genes (43): FES, TOR1AIP2, MPHOSPH9, TRIM46, KLHL20, C6orf47, PPP1R12C, GALK2, ZNF451, TMEM120B, SLCO2B1, SLC11A1, AGR2, TMT1A, KRABD5, POGZ, SCAI, TMEM60, INAFM1, PDE6B, LMNA, ZNF611, ZNF518B, COL18A1, SERF1A, ULK3, NIPAL3, NAAA, VPS13C, PREPL, MAP2K7, SYNGR1, THAP5, PIK3AP1, NEU1, GATAD2B, RHBDD1, CD69, ZMYND8, HELZ2, TTC13, MMP14, ZNF292

Column: pcbi.1010761.s009.xlsx-Epi_GEMs-V971
Genes (46): CASD1, SYNPO, DUOX1, PPIAL4G, FKBP15, SETDB1, CCL11, TUBGCP4, ETFDH, SRGAP2C, DHRS1, RPS6KA4, DHX8, PELI1, DDI2, MCM9, JADE1, RUBCN, CORO1C, TUG1, CIC, APH1B, METTL3, MOAP1, PDLIM1, SLC7A6OS, TAMALIN, SEL1L3, RNF24, DIS3, SPNS2, STMN3, MPPE1, TRANK1, ZMIZ1, SOCS1, TNNT1, ZNF117, IL1R1, ITGA2, DNAJA4, RAB39B, BBC3, BTG1, LYPD3, ZCWPW1

Column: pcbi.1010761.s009.xlsx-Epi_GEMs-V972
Genes (46): TCOF1, ZNF562, TOB1, PCSK1N, IKBKE, HSH2D, TBC1D15, MOSPD2, CPM, AKAP7, SETD6, NF1, NPL, AXIN1, APOE, MTERF2, GPD2, SNCG, ACADSB, SLC20A1, ZNF668, OAS2, MS4A7, DOCK10, CTSO, SEC23IP, CTDSPL2, PDLIM1, STK11, BRD1, CCAR2, GARRE1, PHKB, PRRC2A, USP47, RCN3, ZNF182, CBL, STX17, COL13A1, ZNF793, MAP3K14, PANK3, ING3, SPOPL, SAMD10

Column: pcbi.1010761.s009.xlsx-Epi_GEMs-V973
Genes (49): NOTCH1, FUCA1, ATP6V0A2, IRAG2, LIPE, CENATAC, MYO1F, PTGR3, SLC25A40, BBIP1, AKAP8L, NCBP3, PEX26, TRAPPC9, BCL2A1, ATP6V1A, CHI3L2, RNF103, SRGAP3, NGLY1, TBK1, ACOX1, SIGLEC7, ACKR3, COL11A1, STRBP, SARM1, SLC35E1, ZNF587B, GAPVD1, ARID1B, ZNF277, TBCD, MAP3K7, LAMC1, NCOA6, CEACAM1, RABGAP1, TUBGCP2, BEST1, CHMP6, ARHGAP35, PCNA, IGF2R, KBTBD7, RAD51B, ADM5, SIPA1L3, NIPBL

Column: pcbi.1010761.s009.xlsx-Epi_GEMs-V974
Genes (46): ZNF180, FEM1C, SSBP2, EPHA4, BMI1, TIFA, CCDC91, TLE3, SFSWAP, TBC1D14, MAU2, RCOR3, SGPP1, FEZ1, OGFRL1, RUNX3, ZBTB32, ANK3, ZCCHC8, PPM1N, WHAMM, NOL9, FAR1, ERRFI1, WDR27, RAB12, CCN2, ANKRD28, ASXL1, ZFP62, RNF125, OSBPL10, TFF3, WDFY3, RNF4, GGA3, NR2C2, RASA1, MALT1, PIK3R3, ZCCHC10, MAP4K4, GATAD2A, COL9A3, CARNMT1, ZNF692

Column: pcbi.1010761.s009.xlsx-Epi_GEMs-V975
Genes (46): PIGB, H1-3, DNHD1, ZNF75D, DENND1C, RBMXL1, PERP, CCDC174, PCID2, MME, CDHR3, DHX37, COG3, RB1, ZNF510, SIK3, ORAI2, KIDINS220, ANKRD36, CAMKK2, LYSMD3, CHERP, ZNF518A, MARK2, MMP3, YPEL1, PCNX4, SETX, PKIG, KIF20B, SLC6A6, PPP1R15B, SLC38A10, AKAP8L, CSF1, SETD5, ZFX, SPIDR, H4C3, LTN1, HIPK2, MTM1, FKBP4, PRPF18, LPIN2, WDR26

Column: pcbi.1010761.s009.xlsx-Epi_GEMs-V976
Genes (49): HARBI1, CDK11B, USP53, FAABTP, FXYD7, TAPT1, SNAP47, APOL3, UPF3B, NINL, RORA, PYROXD1, UFL1, KCTD13, MAST4, PPWD1, D2HGDH, TUBE1, CORO7, PLAG1, RNFT1, RDH10, PKIB, ZSWIM9, CCND2, FBXO46, AP3M1, GUCY1A1, SLC8A1, SLC7A6OS, PM20D2, CGRRF1, SPOP, DAPL1, TMTC2, LMTK1, CATSPER1, PPP1R35, GPR35, SIT1, SUSD6, MMS22L, XPC, NUAK2, SERPINA1, ZNHIT6, PGF, UBXN2A, EMP2

Column: pcbi.1010761.s009.xlsx-Epi_GEMs-V977
Genes (43): PBX3, LYSMD3, ZC3H6, USP7, CXCL14, HSPA2, LDLR, FUOM, RETREG3, PHACTR4, FSD1, TIA1, TSPYL2, FKBP11, TMPRSS11D, NEK9, GATAD2B, ZFP62, UXS1, ARL4C, DUSP4, IPMK, SESN1, ZNF568, USP22, PBX2, PIGG, ARMC7, TUBGCP4, ZNFX1, PRPF39, PODXL, CCDC57, ZMYM5, ENGASE, LBH, CD55, DGKE, ZNF738, KIAA0040, S100B, PBRM1, ZFYVE27

Column: pcbi.1010761.s009.xlsx-Epi_GEMs-V978
Genes (47): RAB11FIP1, CUL2, OTUD1, PXN, CLEC7A, ATP1B3, SPATA6, CHERP, ZNF677, ZNF586, PRKRIP1, GNAQ, SNX14, PLEK, TIA1, RANGRF, SMAD3, PARP8, RC3H2, AFF1, ARL5B, WWP1, PAEP, LLGL2, ZFYVE16, PTPRE, CYTH3, METTL18, PRKAG2, ZNF16, ZNF77, TACC3, SERAC1, ZNF568, FBRS, STK24, CPAMD8, STK38L, ARMH3, PATJ, MAP3K11, MMP9, TK1, USP10, SSBP3, KLC1, INTS8

Column: pcbi.1010761.s009.xlsx-Epi_GEMs-V979
Genes (44): CNKSR3, SLCO2A1, FHOD1, ELF3, TRIM8, TAOK2, LPGAT1, DDX19A, RAD17, HOXD8, DGKH, IFITM1, MGST2, MNDA, PHC2, DENND6A, KIAA1328, METRNL, ATXN7L3B, SLC30A1, THAP2, TNFRSF8, ZNF550, KLK10, DYNC2I1, ABHD18, RHBDF2, FBXO21, SYTL3, SESN2, PPP6R3, CLEC2D, GAS1, ARHGEF40, TNNT1, COL6A3, OGG1, DCUN1D1, POFUT4, ULK4, GSK3B, ZNF540, ZHX3, EVI5

Column: pcbi.1010761.s009.xlsx-Epi_GEMs-V980
Genes (49): MMGT1, NHERF2, COMP, ENPEP, MAN1C1, VAMP4, DEPP1, MAP1B, CBFA2T2, EML4, ENDOV, AKAP11, ARRDC2, ASXL2, ACAA2, QSOX1, ATP10D, SPIDR, FBN1, CRLF3, ST8SIA4, VEZF1, TLR1, RB1, MBD2, MYC, JARID2, CARD11, AGL, HDAC7, DHX58, IRAG1, VPS41, ZBTB11, METRNL, CGRRF1, SH3BGRL2, ANKFY1, TMEM167B, LETMD1, DDX39B, TXK, RPRD2, CAV1, SETD2, ZNF778, SLC35E2B, SMPD3, CXXC1

Column: pcbi.1010761.s009.xlsx-Epi_GEMs-V981
Genes (47): FRMD8, ZNF414, LDLRAP1, ATP9B, WDR7, RNF220, ANK3, STAT5A, WDR82, LRIG1, RERE, NOTCH3, CCL28, FAM76A, OPRL1, TMEM170B, CC2D1A, OSBPL11, RNF122, GNB4, CIPC, HSPA2, DTNBP1, ADGRE2, CEP290, VEGFA, PHTF2, ZC3H12A, ZNF121, ZSCAN9, HOXB2, LTN1, SLC27A3, ATP6V1A, ELMOD3, TMED8, NRIP1, ZDHHC20, CCNT2, DHX34, SUCO, CNOT9, SENP5, ADGRG1, CYB5R1, JCHAIN, PACS1

Column: pcbi.1010761.s009.xlsx-Epi_GEMs-V982
Genes (44): FAM199X, NEO1, STK11, ZNF74, KDM2A, ECHDC2, TNRC6C, CTBP2, TNFRSF1B, PIK3CB, VEZF1, POGLUT1, ORMDL3, XIAP, IL36G, ARMC2, RAD17, IGF2, BRD10, TOB1, ST3GAL1, NDOR1, ZNF143, HIP1R, IFT38, SUSD6, MBOAT7, PRICKLE4, CTBS, TRAF3, ABHD14A, FRMD4A, ARHGEF3, MID1IP1, ATG16L2, MED16, ZFAND2A, KDM5C, PHC1, SENP5, RAB27A, ANKRD13A, ZBTB1, SAMD3

Column: pcbi.1010761.s009.xlsx-Epi_GEMs-V983
Genes (45): MFSD11, DDI2, ARL4C, SLC17A5, SPEN, AMPD3, KIF21B, RHOJ, GMPR, ZNF554, IFITM10, ELK4, F8A3, ARID2, LRRC8D, PSD4, MAD2L1, ZNF200, TRIM52, RASSF7, CCNT1, RLN2, KIF3A, CMC1, SVIL, CD200, CHD3, IRAK4, CCR10, SPOP, FOXK1, RAB12, SNAI2, NCF1, DHX34, PRMT9, WDFY1, NXPH4, HDAC7, SNX14, GTF2H2, ECE1, MT1F, MPRIP, CEP57

Column: pcbi.1010761.s009.xlsx-Epi_GEMs-V984
Genes (46): NUP98, WDFY1, ZNF280D, ZNF397, SMAD9, HES4, SNX27, COXFA4L3, CDKAL1, CCDC152, SEC24B, RNF122, GADD45A, C2orf69, SYNM, EMB, SOD3, GALT, TPPP3, CYSLTR1, FBXL20, SERINC5, GSN, RNF141, PRKAR2A, PLEKHH2, RUNDC1, ACADSB, UBE2G2, DUSP6, TNPO3, CXCL16, ANKS3, ACLY, ZNF333, CCL20, ZBTB44, UBR1, USE1, NUP210, ZNF684, LRRC17, P4HA2, ORAI2, SRGAP2, ITPK1

Column: pcbi.1010761.s009.xlsx-Epi_GEMs-V985
Genes (45): NADSYN1, SPTY2D1, PSEN1, TAF8, INTS3, EGR3, DHX8, KIF21A, KRT19, TRIM25, FANCA, MYLIP, PCNX4, PURA, DOP1B, TRIM33, CASC3, JADE2, HEXIM1, DENND4A, PROX1, ZFP82, HAVCR2, GABARAPL1, AURKB, FMR1, CBX4, KCNMB3, NAGA, TENT2, GTF2H2C, TBC1D2B, LMTK2, DIDO1, ZCCHC10, MYL5, NUP153, KBTBD11, RIGI, RHOT1, ZNF766, FLOT2, BBC3, TMUB2, PRKAG2
